Paper: PMC7868429
Gene lists read by software from the paper's tables and supplementary files (Rummagene). Names were converted to human gene symbols, whatever the organism studied; row order is not kept.

Column: fcell-08-596622.nxml--Genes
Caption: concentration was measured using NanoDrop One. After first-strand cDNA synthesis was completed, gene-specific primers (**Table 1**)  Primer pairs used for qRT PCRGAPDHIL-1βIL-6TNFαIL-10BMP2RUNX2OSX
Genes (5): BMP2 GAPDH RUNX2 IL6 IL10
